Paper: PMC11948030
Gene lists read by software from the paper's tables and supplementary files (Rummagene). Names were converted to human gene symbols, whatever the organism studied; row order is not kept.

Column: ADVS-12-2415133-s001.docx-0-GOLGA8DP
Genes (19): AKAP9 ARL1 BET1 COG5 FAM174B GOLGA8B GOLGA8R HUWE1 LMAN1 MYO5A NAGLU OPTN PRMT5 RAB8A STK25 TMED5 TMED7 TRAPPC12 VTI1B

Column: ADVS-12-2415133-s001.docx-0-ARFGEF1
Genes (19): ATP8B1 CRYZL2P-SEC16B DYM HIKESHI HOOK1 LRRK2 LYSMD3 PDCD10 PLK1 RAB6B SEC23IP SPTBN5 STX17 STX18 TMED1 TMED10 TMED2 TMED9 ZNF501

Column: ADVS-12-2415133-s001.docx-0-PLK3
Genes (19): ATP8B3 CSNK1A1 CSNK1D GARIN4 GOLGA6B GOLPH3L MAP2K1 MAPK1 MAPK3 NPLOC4 NSFL1C PI4K2A PI4K2B PRKD1 TANGO2 TBC1D20 TMED6 UBXN2B VTI1A

Column: ADVS-12-2415133-s001.docx-0-VPS13B
Genes (19): ARHGAP21 ATP8B2 BHLHA15 CAMSAP2 CAMSAP3 CLASP2 COG2 COG6 GOLGA8A GOLPH3 HACE1 MAP2K2 PLEKHM2 RAB1A RAB2A TMED4 TRAPPC11 TRAPPC8 UBXN2A

Column: ADVS-12-2415133-s001.docx-0-CLASP1
Genes (19): ATL2 ATL3 COG4 FBXW8 GAK GOLGA6C GOLGA8J GOLGA8K GOLGA8N GOLGA8S GOLGA8T GORASP1 GORASP2 OBSL1 RAB30 RBSN SYNE1 TMED3 ZFP69B

Column: ADVS-12-2415133-s001.docx-0-GOLGA2
Genes (17): EHD3 GOLGA6A GOLGA6D GOLGA8H GOLGA8M GOLGA8O GOLGA8Q GOLGB1 HTT KIFC3 MYO18A RAB43 STX5 SURF4 VPS51 VRK1 YIPF7

Column: ADVS-12-2415133-s001.docx-0-YWHAZ
Genes (19): ARHGEF7 ARMH3 ATP8B4 BLZF1 COG3 COG8 CORO7 DYNC2H1 FHDC1 GBF1 RAB1B RAB2B RAB33B USO1 VAMP4 VCPIP1 VMP1 YIPF4 YIPF5

Column: ADVS-12-2415133-s001.docx-0-RAB29
Genes (16): BAG5 CDC42 CDK1 COG1 COG7 CUL7 GCC2 GOLGA5 PDE4DIP SEC16A SEC16B SEC22B TJAP1 TRIP11 USP6NL ZW10
